Paper: PMC8281718
Gene lists read by software from the paper's tables and supplementary files (Rummagene). Names were converted to human gene symbols, whatever the organism studied; row order is not kept.

Column: 13073_2021_929_MOESM1_ESM.xlsx-Table_S6_-_Somatic_variants-Unnamed_67; 13073_2021_929_MOESM1_ESM.xlsx-Table_S6_-_Somatic_variants-Unnamed_97
Caption: America were enrolled in the COG AREN03B2 renal tumor biology study between 2006 and 20**1**  Additional file 1: Tables S1-S10. Supplementary tables include the following: clinical info (Table S1), inferred sex (Table S2), Longranger statistics (Table S3), germline variants (Table S4), SMARCB1 SVs (Table S5), somatic variants (Table S6), sickle cell locus (Table S7), HBB variants (Table S8), breakpoint repeats (Table S9), and breakpoint microhomology (Table S10). Legends for each table are included at the top of each table in the Microsoft Excel file
Genes (5): CDKN2A RIF1 RRM2 TNKS WRN

Column: 13073_2021_929_MOESM1_ESM.xlsx-Table_S6_-_Somatic_variants-Unnamed_110; 13073_2021_929_MOESM1_ESM.xlsx-Table_S6_-_Somatic_variants-Unnamed_112; 13073_2021_929_MOESM1_ESM.xlsx-Table_S6_-_Somatic_variants-Unnamed_118
Genes (11): ARID1A ATRX COPS2 CUL3 DICER1 DNMT1 FAAP100 FANCC PRKDC RUNX1 SMARCB1
